Gene lists read by software from the paper's tables and supplementary files (Rummagene). Names were converted to human gene symbols, whatever the organism studied; row order is not kept.

Genes (95): RPS12 RPL19 EIF3H RPS7 RPL34 RAP1B SSR2 RPL37 DYNLL1 RPL27 RPLP1 RPL24 RPL11 CD52 HINT1 PFDN5 UQCRH TPT1 RPL18 TLE5 RPLP2 RPL4 GNAS PAIP2 RPL13 EIF3E TOMM7 RPS3A NOP53 RPL6 GPX4 KLF2 RPA1 RPL9 CCL5 CYB5R3 CD48 IER2 COX7C SH3BGRL3 RPS28 RPS21 UQCR11 LTB LDHB PTP4A2 RPL30 RPS4Y2 NACA2 RPS4Y1 EEF1A1 RPS27 PTMA MMD EMC3 PARK7 B2M ODC1 RPL31 RPL41 EGR1 RPL28 FBL RPS17 RPS27A RPS8 HSPA8 RPL23A RPL14 RPS19 CD99 EEF1G ACRBP RPS14 RPS18 PABPC1 RPL3 MAX COX4I1 HLA-DPB1 GNG11 RPS13 RPS29 RPS6 RPL23 RPL37A RPL32 RPS15A NDUFA6 RPS23 RGS10 GPX1 MTPN NACA RPS25
Column: 1471-2407-12-22-S2.XLSX-SupplementaryTable1-Gene_Symbol
Caption: then preamplified using the TaqMan® PreAmp Master Mix (Applied Biosystems, Carlsbad, CA, USA). Briefly, 1**2**  Additional file 2Table S1: Top 200 most down-regulated genes with p < 0.05 in all three normalizations after correction for False Discovery Rate. Table S2: Top 200 most up-regulated genes with p < 0.05 in all three normalizations after correction for False Discovery Rate. Table S3: Sequences and ABI IDs of TaqMan qPCR assays  Click here for file

Genes (111): RBPJL FAM133B ZNF205 WNT10A SIKE1 PYCR3 PTGER1 CRLF1 F2RL3 SLITRK4 SCARA5 CPNE6 EXOSC6 PPP4R3A ACSL4 COL27A1 RIOX1 NTNG2 PON3 TMPRSS9 MEGF8 H2AC21 TNRC6C SIN3B SPEF1 NCAN ACAD10 IL26 ERBB2 TRIM49 NDST2 RASIP1 TNRC6B PTP4A3 ABL1 SLC49A3 PPP1R11 UBE2S EPS8L2 FAM110C RCL1 ZNF414 TRIM7 LTB4R2 NUBP2 CTXN1 HOXA4 LBH USP51 METTL15 UBE2G2 STK11 CDK2 BCAR1 ZNF219 HAUS6 TRIM10 MUC3A SPEM2 CTRL SMC1A CCDC15 EEF1A2 SLC34A1 EHMT2 GUCY2F ABI3 DNAJB5 GABRG2 AGRP ACAP3 RELL2 ORM1 PPP2R5C GLIS3 EMP2 ATP6V1B1 ARHGEF17 MCEMP1 SPC24 CDC42EP1 NRG4 CELF3 TRIM2 NFYA SAR1A MED13L LHX1 KLF14 MEX3D JRK MAGEE1 ZNF784 NRXN2 SERPINB1 MVK ADRA2C MATN4 SUZ12 FOXD3 ATAD1 CD300LG MDFI GPR6 TNXB CTU1 GGT6 DUSP9 BGN MMP24 GJC1
Column: 1471-2407-12-22-S2.XLSX-SupplementaryTable2-Gene_Symbol

Genes (12): SLITRK4 HOXA4 TNXB B2M GAPDH CRLF1 RPS12 MUC3A RPL11 EGFR METTL15 ERBB2
Column: 1471-2407-12-22-S2.XLSX-SupplementaryTable3-Standard_ABI_Assays

Genes (33): HOXA4 AGRP MAX EMC3 MMD RPL13 CCL5 RGS10 SPEM2 SIN3B RPS27 RAP1B IER2 IL26 TNXB TNRC6B RPS29 SLITRK4 RPL19 MEX3D SERPINB1 RPS4Y1 CELF3 RPA1 B2M FOXD3 CRLF1 GNG11 ZNF784 GPX1 ZNF219 RPS4Y2 RPL30
Column: 1471-2407-12-22.nxml--Unnamed_1
Caption: Hochberg algorithm [20]. The 25 most down- and up-regulated genes are listed in Table **1**  Down-and up-regulated genes passing the criteria described in "Results"Gene SymbolTMSL3A_24_P530977GNG11RPS4Y2RGS10RPS4Y1B2MCCL5AL049447GPX1RPS29IER2RAP1BMMDMAXTMEM111RPL19RPL13LOC392497MRCL3RPL30RPS27ENST00000337102RPA1CV575560RKHD1ZNF784SERPINB1LOC390427FOXD3C17orf74ENST00000357697SLITRK4AGRPENST00000359466THC2760960TNXBTHC2755576SIN3BCRLF1ZNF219THC2654039AA418814TNRC4AK098372TNRC6BHOXA4IL26THC2718728

Paper: PMC3329625
